Gene lists read by software from the paper's tables and supplementary files (Rummagene). Names were converted to human gene symbols, whatever the organism studied; row order is not kept.

Genes (17): VDAC2, RPL12, GCN1, VDAC3, MCL1, CAD, PRDX1, PHB1, MT-CO2, TRIM21, MCM7, TPM3, VDAC1, BCL2L11, DDX5, TPM4, CDK1
Column: BJH-208-96-s001.pdf-2-Unnamed_0

Paper: PMC12819106
